Gene lists read by software from the paper's tables and supplementary files (Rummagene). Names were converted to human gene symbols, whatever the organism studied; row order is not kept.

Genes (5): MYC, NANOG, POU5F1, SOX2, YAP1
Column: 41467_2025_61797_MOESM6_ESM.xlsx-Figure_1_C_SI_3_A-Unnamed_1; 41467_2025_61797_MOESM6_ESM.xlsx-Figure_1_C_SI_3_A-Unnamed_7; 41467_2025_61797_MOESM6_ESM.xlsx-Figure_2_A-Unnamed_1; 41467_2025_61797_MOESM6_ESM.xlsx-Figure_2_A-Unnamed_6; 41467_2025_61797_MOESM6_ESM.xlsx-Figure_2_E-Unnamed_21; and 1 more

Genes (11): ASCL1, FOXA1, MYC, NEUROD1, NFIB, NRF1, POU2F3, SP2, TP53, TP73, YAP1
Column: 41467_2025_61797_MOESM6_ESM.xlsx-Figure_4_B-Unnamed_1; 41467_2025_61797_MOESM6_ESM.xlsx-Figure_4_B-Unnamed_5; 41467_2025_61797_MOESM6_ESM.xlsx-Figure_4_D-Unnamed_1; 41467_2025_61797_MOESM6_ESM.xlsx-Figure_4_D-Unnamed_6; 41467_2025_61797_MOESM6_ESM.xlsx-Figure_SI_6-Unnamed_0

Genes (12): ASCL1, FOXA1, GAPDH, MYC, NEUROD1, NFIB, NRF1, POU2F3, SP2, TP53, TP73, YAP1
Column: 41467_2025_61797_MOESM6_ESM.xlsx-Figure_SI_5_A-Unnamed_2; 41467_2025_61797_MOESM6_ESM.xlsx-Figure_SI_5_A-Unnamed_9

Paper: PMC12304361
